Paper: PMC7881397
Gene lists read by software from the paper's tables and supplementary files (Rummagene). Names were converted to human gene symbols, whatever the organism studied; row order is not kept.

Column: GHFBB-13-S106.nxml--Unnamed_2
Caption: samples, 18 and 17 genes were up and downregulated, respectively compared to the controls (**Table1**)  List of the genes up or downregulated in appendix tissue and blood samples of the patients with AADEFA1DEFA1BDEFA3LOC391370LOC644191NBPF10RPL17LRPL21P28RPL23RPL37ARPLP1RPS12P4RPS26RPS27P21RPS27P29RPS28RPS29P11
Genes (46): MMP10 NCF2 RO60 IGSF5 IL24 S100A9 CXCR1 IL1RAP FFAR2 BEST1 G0S2 APOBEC3A CXCR2 PPBP CSF3 SOD2 FPR1 LILRA3 CXCL8 VCAN IL11 CLEC5A MGAM HSPA6 MARCO KCNJ15 CD163 AQP9 HK3 CSF3R LILRB3 NFE2 ANGPTL4 S100A8 TNFAIP6 S100A12 FCGR2A LILRB2 CSF2 TRMT1 INHBA LILRB1 HPR IL1RN MMP1 SERPINE1

Column: GHFBB-13-S106.nxml--Unnamed_3
Genes (58): DPT SMPX CLIC5 DHRS11 HMGCS2 MEP1A NXPE4 FCER2 LDB3 MUC3B HNF1B CAPN6 HSD11B2 TOX3 SLC4A4 FRZB MS4A12 NTRK2 SELENBP1 DDC NAT2 VPREB3 UGT2A3 ADH1C CHP2 GIPC2 TMEM255A GUCA2A PCK1 AQP8 LGALS4 LEFTY1 CA2 SLC26A3 USH1C KLF5 AKR1B10 ERAP1 LRRC31 BCHE CXCL14 CCL15 PTGDS PLA2G2D UGT2B17 HSD17B2 LRRC19 ATP1A2 HPGD NRIP2 HLF SOSTDC1 SATB2 CCL21 ADH1B EPB41L4B CWH43 UGT2B15

Column: GHFBB-13-S106.nxml--Unnamed_4
Genes (10): PROK2 HLA-DRB5 SOD2 NINJ1 LILRA3 ALPL CA4 CXCR1 CYSTM1 CXCR2

Column: GHFBB-13-S106.nxml--Unnamed_5
Genes (10): RPS26 DEFA3 NBPF10 RPS28 DEFA1B DEFA1 RPL37A RPLP1 MRPL17 RPL23
